Paper: PMC7215316
Source: Rummagene, which extracts columns of genes from supplementary tables. Genes are given as human symbols even where the study used another organism, and not in the table's order.

Column: ijms-21-02870.nxml--Protein_Name
Caption: protein containing heavy labelled amino acids was detected in CCM from all eight conceptuses (**Table 3**)  Proteins present in CCM identified via nano-LC MS/MS proteomics of SILAC-labelled media minus Arginine and Lysine supplemented with heavy forms of these amino acids (n = 8 CCM: n = 3 contemporaneous blanks) from Day 16 in vivo produced conceptuses after 6 h culture with heavy isotopes (H) in three or more CCM (B–J), and their presence as light (L) isotopes or absence (“0”). The total of CCM presenting heavy (Count H labelled) or light isotopes (Count L labelled) is added up for each protein under Total count. The Protein ID corresponds to uniport.orgTHOC7RNF207SETD9MERTKGPRC5ADHX34DIP2AOTUD6A
Genes (8): DHX34 DIP2A GPRC5A MERTK OTUD6A RNF207 SETD9 THOC7
